Gene lists read by software from the paper's tables and supplementary files (Rummagene). Names were converted to human gene symbols, whatever the organism studied; row order is not kept.

Genes (29): EGR1, EGR3, KLF1, KLF10, KLF11, KLF12, KLF14, KLF15, KLF16, KLF5, KLF7, PATZ1, POU2F1, POU2F3, POU5F1, RREB1, SP1, SP2, SP3, SP4, SP8, WT1, ZBTB14, ZBTB7B, ZBTB7C, ZFX, ZNF148, ZNF281, ZNF454
Column: 44318_2025_605_MOESM2_ESM.pdf-0-Transcription_factor

Genes (13): KLF1, KLF10, KLF16, KLF4, PLAGL2, POU2F3, SP2, SP9, SPI1, ZEB1, ZNF281, ZNF610, ZNF816
Column: 44318_2025_605_MOESM2_ESM.pdf-1-KLF4

Paper: PMC12669799
